Paper: PMC11358472
Source: Rummagene, which extracts columns of genes from supplementary tables. Genes are given as human symbols even where the study used another organism, and not in the table's order.

Column: 41467_2024_51851_MOESM1_ESM.pdf-32-Gene_name
Genes (14): ASCL1, BAIAP3, CCND1, FGFR4, GAPDH, HPRT1, KDR, MAP2K2, MAPK3, MERTK, PDGFA, RPS6KA5, SLC29A4, TSPAN7

Column: 41467_2024_51851_MOESM4_ESM.xlsx-Sheet1-Supplementary_Table_4_gene_expression_levels_for_323_genes_connected_to_EWS-WT1_in_JN-DSRCT1
Genes (271): A2ML1, AADAC, ACTG2, ADAMTSL2, ADGRB1, ADGRD1, AHSG, AKIRIN2, ALPI, ANKRD24, ANP32A, ANXA13, APBA1, APOL2, ARTN, ASTN1, ATAD2, ATCAY, AURKB, B3GNT6, BANF2, BLM, BLOC1S4, BMP7, BOLA1, C13orf42, CACNA1C, CANT1, CAPN8, CC2D2A, CCDC40, CCL25, CCND1, CERS4, CHAC1, CHI3L1, CKS1B, CLXN, COL20A1, CREB3L4, CRTC1, CRTC3, CRYL1, CTCFL, CXXC4, DENND2B, DGLUCY, DNAH17, DOK1, DPF1, DRC9, EFHD1, ENPP2, ENTPD6, FAM124A, FAM20C, FAM43A, FAM89A, FBN3, FBXO32, FER1L6, FGFR4, FMN2, FOXC2, FOXF1, FOXJ3, GALP, GATA6, GJB2, GLI4, GLT6D1, GNG4, GPR162, GSTZ1, H1-3, H2AC11, H2AC13, H2AC14, H2AC21, H2AC4, H2AC7, H2BC11, H2BC13, H2BC14, H2BC18, H3C1, H3C10, H3C13, H3C2, H3C4, H3C8, H4C1, H4C2, H4C4, H4C9, HDDC2, HDDC3, HEXIM1, HEXIM2, HIPK2, HIRIP3, HK2, HMX1, HOXD3, HPD, HPGDS, IER5, IGFBP3, IGSF9, IKBKE, IL24, ING1, INSIG1, IRX3, IRX4, IRX5, ISG20, ITIH2, KCNK9, KCNT1, KCTD12, KDM2B, KIF22, KIF25, KIF2C, KLHL25, KLHL38, KNG1, LBH, LEF1, LMAN1, LPCAT1, LRRC55, LRRC8E, LSM4, LSP1, LSS, M1AP, MAP2K2, MAPK3, MCM5, MCTP2, MEIS3, MERTK, MLLT10, MOB2, MRFAP1L1, MRPL23, MTMR4, NAB2, NAV1, NFAM1, NFASC, NKX6-3, NR2F2, NSMF, NUF2, OR4D1, OSBPL6, OTOGL, P3H3, PAGR1, PAK1, PAXIP1, PCNX1, PDE10A, PDE4C, PDGFA, PDGFRB, PDK2, PDP2, PDSS2, PFAS, PGBD5, PHEX, PHF1, PIK3C2B, PIK3R6, PLA2G4E, PLK5, PLXNA4, PMEPA1, POMT2, PPM1H, PPP1R14C, PPP1R21, PRR11, PRR5L, PRRX1, PRSS56, PRTN3, PSMG3, PTCH1, PTP4A3, PTPRN2, PTPRQ, RAB3A, RASA3, RASD2, RASSF5, RBFOX3, RFC5, RGS12, RIPK1, ROCK2, RPS6KA5, RRAD, RSRC1, RTN4IP1, SAE1, SDCCAG8, SELENBP1, SEMA6C, SERPINB9, SESN3, SFMBT2, SH3TC1, SKIDA1, SLAMF9, SLC24A3, SLC25A11, SLC26A6, SLC29A4, SLC8A2, SLC9A2, SMURF2, SNAI2, SNAPC2, SOX11, SPATC1L, SPNS2, SRD5A3, ST3GAL3, ST6GALNAC3, ST6GALNAC5, STON1, SVOP, SYT2, TC2N, TCP11L2, TERB1, TFRC, TGFBR3L, TH, TLE5, TMCC2, TMEM107, TMEM183A, TMEM63C, TNFSF13B, TNNT3, TOR4A, TP53BP2, TRIB1, TRIM67, TSHZ3, TSNARE1, TTC39B, TUBB8, UNC5A, UNCX, VEGFA, WDHD1, WIZ, ZBTB18, ZMYND15, ZNF532, ZNF583, ZNF670, ZNF695, ZP4

Column: 41467_2024_51851_MOESM6_ESM.xlsx-S4D-Gene
Genes (13): ASCL1, BAIAP3, CCND1, FGFR4, GAPDH, KDR, MAP2K2, MAPK3, MERTK, PDGFA, RPS6KA5, SLC29A4, TSPAN7
